Paper: PMC6152907
Gene lists read by software from the paper's tables and supplementary files (Rummagene). Names were converted to human gene symbols, whatever the organism studied; row order is not kept.

Column: v1.xml-Table_2-Gene
Genes (10): UBD NOS2 CXCL9 DUOX2 DUOXA2 MMP1 CCL20 CXCL10 MMP3 SERPINA3

Column: v1.xml-Table_3-Gene
Genes (9): G6PC1 CNTFR CDHR1 ESRRG SULT2A1 FZD7 MYOM3 SLC25A34 FAM151A

Column: v1.xml-Table_4-Gene
Genes (10): GSTA1 NTS REG3G CCL25 APOA1 ITLN2 MS4A10 APOC3 HLA-DRB5 APOA4
